Paper: PMC5700067
Source: Rummagene, which extracts columns of genes from supplementary tables. Genes are given as human symbols even where the study used another organism, and not in the table's order.

Column: 41598_2017_Article_15924.nxml--Chemokine
Caption: conventional lymph nodes, are being genetically modified to express selected chemotactic (e.g., see Table **3**)  Chemotactic Index (CI) Summary for the 12-chemokine GES on Resting LymphocytesCCL2CCL3CCL4CCL5CCL8CCL18CCL19CCL21CXCL9CXCL10CXCL11CXCL13
Genes (43): CCL1, CCL11, CCL13, CCL14, CCL15, CCL16, CCL17, CCL18, CCL19, CCL2, CCL20, CCL21, CCL22, CCL23, CCL24, CCL25, CCL26, CCL27, CCL28, CCL3, CCL4, CCL5, CCL7, CCL8, CX3CL1, CXCL1, CXCL10, CXCL11, CXCL12, CXCL13, CXCL14, CXCL16, CXCL17, CXCL2, CXCL3, CXCL5, CXCL6, CXCL8, CXCL9, PF4, PPBP, XCL1, XCL2

Column: 41598_2017_Article_15924.nxml--Cell_Type
Genes (12): CCL18, CCL19, CCL2, CCL21, CCL3, CCL4, CCL5, CCL8, CXCL10, CXCL11, CXCL13, CXCL9
